Paper: PMC5762324
Gene lists read by software from the paper's tables and supplementary files (Rummagene). Names were converted to human gene symbols, whatever the organism studied; row order is not kept.

Column: oncotarget-08-111318.nxml--Batches
Caption: supernatant solution obtained after centrifugation. The range of EE was found to be from 75.3**2**  Formulation of TMZ-CS nanoparticles using a 23factorial designF1F2F3F4F5F6F7F8
Genes (6): ATP5PF F2 F3 F5 F7 F8
